Source: Rummagene, which extracts columns of genes from supplementary tables. Genes are given as human symbols even where the study used another organism, and not in the table's order.

Genes (10): PRKCI, TERT, MSH6, MTAP, PTPRO, TGFBR2, KDM6A, PIK3CA, LTK, FGFR4
Column: diagnostics-13-00752.nxml--Biomarker_Findings
Caption: The following results were obtained in the cancer genome test from the peritoneal lesion (**Table 2**)  Gene mutations detected in the cancer genome testMicrosatellite statusTumor mutational burdenGenomic FindingsPIK3CAMTAPCDKN2A/BKDM6ATERTVUSFGFR4LTKMSH6PRKCIPTPROTGFBR2

Paper: PMC9955081
